Paper: PMC7426980
Gene lists read by software from the paper's tables and supplementary files (Rummagene). Names were converted to human gene symbols, whatever the organism studied; row order is not kept.

Column: ars.2020.8028.nxml--TLR
Caption: with TLR1 and TLR6 (37). A summary of the human TLRs is shown in **Table 1**  Summary of Known Human Toll-Like Receptors, Including Localization and Adaptor ProteinsaTLR1TLR2TLR3TLR4TLR5TLR6TLR7TLR8TLR9TLR10
Genes (10): TLR1, TLR10, TLR2, TLR3, TLR4, TLR5, TLR6, TLR7, TLR8, TLR9
